Gene lists read by software from the paper's tables and supplementary files (Rummagene). Names were converted to human gene symbols, whatever the organism studied; row order is not kept.

Genes (1022): TRIM24 CZIB NOC2L ZBTB3 HNRNPF JKAMP TBC1D9B NACA TPD52L2 OCIAD2 C1QBP DDOST RMND5A SKP1 PLXDC2 MCRIP1 SAE1 HNRNPA2B1 IQGAP2 BAZ1B RSL24D1 ATP5F1E CSNK1E MFGE8 USP22 CIAO2A SFRP2 YES1 XPO5 SCD MORF4L1 RBPMS2 SMIM20 AK4 DDB1 ENY2 HNRNPUL1 RANBP3 H2AX HINT1 RAN KMT2A PGAP2 ALDH18A1 IER2 ARID3A TLE1 FGFR1 CYFIP1 PTPRF RPLP2 ADD1 ATP5PB ARFGAP2 RPL15 GCN1 PPA1 DSP APP MRPL44 ATP5F1C RAC1 RPS6 MED30 SOD1 PPRC1 SNRPC SLC44A2 MVD PSAP ATF7IP BRD2 UQCRH MRPL39 EFR3A UTP20 PIGQ GPRC5B ISYNA1 HAS3 PLCG1 EP300 TPT1 ZNF331 RNF20 RPS3A TMSB10 STAU1 NRBP1 RPL6 KAT7 POLR2K CPSF4 HERC2 PRDX3 SMARCC1 EIF4A2 POLR3A POGZ LASP1 VPS29 NSG1 MRPL16 SRRT URB1 LSM6 ARF5 UBAP2 KANSL2 RAC3 RPL36 DYNLL1 ID3 CLPTM1 USP39 CSNK2A2 CRKL TSPYL1 CDH3 SCO1 MTMR14 VBP1 EIF4B ETV4 EIF5A MRPL15 MYDGF POLDIP2 TOMM7 AAAS MAP2K3 CTCF LAMA1 UNC50 TLN1 RBFOX2 PTBP1 KPNA6 ATP6V1B2 SNX17 KRT18 STK35 DUSP3 PPIL3 UQCRQ CLDN6 SF3B6 FTH1 RSL1D1 SMIM14 SLC75A1 UQCC2 TMEM98 SCRN1 TOX4 SMG5 PDLIM7 PIP4K2A RHOT2 AFF4 CUTC PDCD11 FAM32A MTERF3 FARSA LMNB2 IFT25 WDR5 LSS MAD2L2 RFC1 DBNL TMED3 ZC3H7B RBM6 RBM47 COA1 RPL31 PRIM1 POLR2E NGDN MRPS22 RPL9 UBE2Z NDUFA10 RBM10 FBN2 ERGIC3 TIMM17A BTF3 C17orf58 HMGB1 MCTS1 GANAB GAN SGTA CNOT1 KIF1A UBE4B RIDA GRB2 XPO7 KDELR1 AGO2 STRIP1 CTTN GTF3C1 RPS29 PSME2 HM13 ERBB2 MCRS1 PFN1 DPYSL2 H1-3 CLIC4 SCAF4 GAMT SPCS1 TRMT112 YIPF3 POLE TRA2A HACD3 COA5 SPATC1L ATP5PD RPS4Y1 CKB RNF10 SEPTIN9 ORMDL3 ESF1 FASN AK6 ULK1 DNMT3A ATRAID PODXL OAZ2 SENP2 UBA1 CDK4 NONO LAS1L MTA2 RPS7 YIPF5 ANP32E CBX3 H1-4 SSBP1 GTPBP4 ARPC3 GSPT1 ATP6V1G1 EXTL2 U2AF2 NDUFB6 LMNB1 WDR1 RBM12 HDGF PGD MCM4 TUBB6 ACACA TMEM128 ARID1B MLF1 HDLBP SUMO2 SELENOF ERGIC1 CNOT9 IDH3B PLOD1 NAA20 RPL24 SLC39A7 OSTC P4HB EPHB4 GSK3B SNRPD1 ACP1 ETS1 AGFG1 TRERF1 DBN1 MRPS14 LARP1 ENO1 MCM2 ZNF460 CHD3 PRR14L SUGP1 PSMC6 PSMA5 NUCLEOLIN RPS8 NDUFS5 GLUL SF1 NDUFV1 RBX1 CD276 B3GNT7 GTF3C2 SFPQ FBL RCN2 GRAMD1A CCT2 ARPC5 AP1B1 HUWE1 PRDM14 ROR1 PHC1 PTTG1 DLGAP5 LSM3 ZNF850 CYB5R3 MDN1 ZYX PLTP PTPA DNM2 MYL12A MED15 RPL11 HSBP1 SS18L2 CDC37 GMPS RPL23A RWDD1 FLNB CASC3 PELP1 SRP14 CDR2L XPR1 ZNF43 RPL34 ANKS1A HNRNPH1 SHC1 DHX37 COLGALT1 UMPS LDAF1 RPL21 CPSF1 IGFBP2 SEC31A TCF3 ATP5ME CCNB1IP1 ZNF721 NDUFA6 POLR1D RPL14 MTR CCND2 DEPDC1B YWHAQ UBE2G1 PLXNA1 ABCF1 NF2 RPS25 STMN1 ARID3B TAF7 PFKL PACS2 MYH9 SNX2 NDUFA1 NPC2 DAPK1 NOP10 USP9X TNS3 G6PD DNMT3B TGIF1 LENG8 IPO7 AP2M1 SHISA5 SEC61G TXNDC9 ARHGAP17 ZFP42 DNAJC19 EIF3E SSRP1 SALL4 FAT1 ELAC2 ERH CALM2 UBFD1 SSBP3 CDKN3 COPS4 SIGMAR1 GOLM2 BRMS1 RPL7A RCC2 AFDN BAP1 CHMP7 NDUFA12 CNOT7 ZMYM3 SPATS2L PRDX5 ACVR2B H2AZ1 ZNF462 PSMA3 BOLA3 SPINT1 SCG3 RPL23 VRK1 DNTTIP1 PDCL3 HIF1A SRSF7 PFDN4 DMTF1 FAAP100 ITGAE CORO1C AHCY MRPL13 KHSRP RPL37 GNB1 PFKP WDR6 IPO5 SOX2 PTPRA ANAPC11 GLDC SLC38A5 MAP2K2 TMEM258 HCFC1 DDB2 COX17 BLOC1S2 SUPT5H PAFAH1B2 THYN1 ZNF532 EIF2S1 FLNA SNRNP200 EEF1B2 MID1IP1 NUP107 ASAP3 CACUL1 CAMTA1 SEMA6A COPE RPL7 RPS20 CS NNAT CDK6 TNFRSF12A HNRNPA1 GINS4 KIF22 PBX1 EEF2 ACAT2 PLEKHG3 ESYT1 TOR1A DPY30 GRWD1 MAPK1IP1L RFWD3 DDX17 ZFP36L1 PCBP1 CDC123 HMGN3 CFAP95 PEF1 SNRPG TCERG1 RPS21 BZW2 POLR1A RPL30 CPNE1 COL6A1 DCTN5 ADPRS C6orf62 TUBB4B TNKS2 LYRM4 AFAP1 MCCC2 TRPM7 TTF2 COX7A2 GDI2 GPI NPM1 SEC11A SRP9 RPS27 COMMD1 RPS27A TRIM71 RPS15 RAD54L2 CHCHD7 LRPPRC SUB1 ITM2C BRD7 MCM7 RBBP4 COQ4 SERF2 B3GALT1 PTBP3 NDUFB5 TCOF1 COX4I1 RPA3 CYB5A LAMTOR3 DPPA2 SERPINE2 SMARCA4 NEFL VAT1 SBK1 CHD7 FUS ILF3 UCHL1 GPR50 MRPS15 PSMB1 RRP1B PYGB SLC25A6 SF3A1 DHX16 IDI1 PRRC2A MYD88 NUP37 PRMT1 MDH1 ECHDC1 DBI RPS4X LARP7 RPS19 RHEB LTAP1 PSMD6 EXOSC8 RAB1B RPS15A CPVL GTF3C3 SGPL1 TECR ZMIZ1 ZNHIT3 AASS UQCR10 LSM4 GPX4 COX6B1 ABL1 COXFA4 HMGN2 MFF CCNB1 SURF2 ATP5IF1 CLASP1 RPL22L1 PIM2 PSMC2 RTRAF AGO1 AIP DNAJA3 DGUOK JARID2 STARD3NL AZIN1 MRPS21 PES1 REX1BD DCAF13 ELOF1 GLRX3 HSPA9 YWHAG RPS14 ACTR2 GDI1 SETD5 ESD RPS11 RPL32 SPRY4 NCAPD3 SND1 SNX27 VPS35L NKIRAS2 CARHSP1 SNU13 CLUH CAD CNTNAP2 NFE2L1 PRKCSH WAC UQCRC1 SLC29A1 CALM3 MRPL17 SMARCD1 SNRPD2 PHGDH B2M PRPF8 EYA3 CCNG1 VSNL1 VCAN COX7C HSPE1 RAB7A TNPO2 SP3 MAD2L1 TBCA PSMB7 RAB11B MRPL54 SDHB ACIN1 SMPD4 ACTN1 MMP14 TMEM123 HMGN1 POLR2A RPS5 PKN1 RPL36AL IFT57 ELOB EIF4G1 CELF1 CRMP1 UBE2V2 CNDP2 FADS1 KIAA0319L CCDC59 ACTB HELLS UQCRB HACL2 LBH EIF4G2 PTRH2 NME4 SLC1A5 MRPL33 CTSD DPYSL5 ST6GAL1 MPZL1 RAF1 SRPRA SLC66A1 RPL27 EID1 RPA1 CARM1 MFN2 NDUFAF4 CACYBP PKM SEC24C PPIA SRPK1 IGF2BP1 ACTG1 LDHB H1-0 MLEC ZC3H18 MRPL52 TSPAN14 MRPL47 CPSF7 CFL1 PRKAG1 GET3 DNAJA1 TRABD EXOC7 TIMM17B NCLN RPL3 FOXO1 TMSB4X ATP5MK METTL5 HNRNPA0 DCTPP1 NDUFB10 HIPK2 RPL35A KDM5C WDR55 BRD3 MCM3AP TMCO1 FKBP4 VCL KCTD10 IGBP1 XPO6 CNBP RALY RPS28 DGCR2 JADE1 RPL38 ATP5MG ARHGAP1 TAF9 SLC7A8 DDX46 ARCN1 ACTN4 UBL5 NCBP2AS2 CECR2 SF3B2 IGF1R RNF216 TASOR2 PSMA4 LDB1 ZSCAN10 HK1 SLIRP CHMP5 SLC31A1 TET1 DDX3X GNAI2 INCENP FSCN1 MRPL51 TTLL12 HMGA1 YAP1 TIMM8B RPP30 ANP32A INTS3 APLP2 RPL41 KTN1 TUBB2B UQCRC2 ACLY EIF4EBP2 AHCYL1 PRKAR2A MPV17 SERINC5 CNIH4 NR6A1 PDPN AP1M2 EXOSC10 CBX5 ACOT13 GATAD2A RPL27A WASF2 JTB NCAPD2 EWSR1 YIPF2 HLA-C BCAS2 TUBB SUGP2 SKIC8 CTTNBP2 AP1G1 SELENOS RPS24 UBE2T SEPTIN11 PRKDC KIAA2013 EIF2AK1 GTF2F1 SNRNP70 CANX POMP ZNF664 PCNA RTL8C COX7A2L RPL5 UNG CALR CYCS MRM2 GLG1 PFKFB3 DRG1 PSMD7 RPL35 AP2B1 BRK1 PIGT ADAR PSME3 DPYSL3 GAPDH PPP1R7 SUMO1 RPL26 NUP153 PARP4 LMNA STAT1 PRDX1 SRRM2 CALM1 ISG20L2 PCM1 POU5F1 PSMD3 SPARC DCAF7 CDCA4 PDIA6 KRT19 CUX1 NAGA TXN ADGRL2 IDH3G MTX2 MDM2 GIGYF1 NUCKS1 MGST1 PFKM PFAS CYFIP2 TSPAN6 CHAF1A SLC5A6 YWHAB AMOTL1 LIN28A UTP6 ADD2 CAP1 CIAO1 CORO1B DHCR24 TK1 RBM15B CAPN1 MAT2A KLHL4 VRTN ROBO1 GOT2 CD9 GFUS CA2 NMRAL1 PSMC5 COG4 DIDO1 BRD4 PDCD5 DPP9 UBTF ZNF121 MYL12B CNN2 TIMM23 GUCD1 FADS2 TMED4 WNK1 TUG1 SNX19 MBD1 NANOG ALG5 TNPO3 RPS12 CNPY3 MRPL10 HAT1 TRIM28 RPL10A TP53 PRPF31 THOP1 RPL12 NPEPPS COX7B MRPS23 PEG10 ZNF426 TXLNA CDH1 ZMYM2 MRPS10 NDUFA5 PHLDB2 RTL8A DECR1 CYP2S1 FUNDC2 COX6C FKBP3 MYO9B TXNDC17 SREBF2 CBX2 MRPL45 TAB2 RPS23 COX11 CHP1 GIT1 RTCB TSR1 RPL19 PSMD10 EIF1 MAP1B RPL37A ABLIM1 DARS1 DPPA4 CTNNB1 MGST3 MAP4 SLC19A1 TPMT TBC1D16 UBE2N ZMYM4 ATP5F1B ZNF335 PSMG2 PRRC1 DTL IVD ABCF3 NOL6 MYL6 CLDN10 SIPA1L1 MAP3K9 ANKRD17 MTPN NDUFB4 ATMIN PXDN TAPBP AIF1L CKS2 NUDCD3 BCL2L12 RHBDD2 SSB CRABP1 NUDCD2 SDC3 LYPLA2 FLAD1 RAB3B STAT3 SLC25A1 ZWINT
Column: 41467_2024_51821_MOESM5_ESM.xlsx-DEG_FGF2-Unnamed_0

Genes (842): VCAN PRKAR2A PKM ATP5IF1 RBX1 SLC38A5 UBE2V2 WASF2 ALDH3A2 MAP4 EDC3 SSB GSPT1 CAND1 GFUS LIN28A GAN SNRPD3 MRPL32 SELENOF IPO7 METTL5 PFDN5 G6PD UQCRH ACO2 AHCYL1 CAPN1 YIF1B ECHDC1 AP2B1 TET1 RERE LDHB ATP5MK ELOB TCF3 GNB4 COTL1 SUB1 TAB2 CARHSP1 DPPA4 TRMT112 RPS16 UBR4 ZFAND5 PRDM14 VSNL1 CAD GOLM2 ATP5F1C CNPY3 FTH1 HMGA1 BRIX1 HSBP1 ACVR2B HNRNPA2B1 CCNG1 GNAI2 GLUL SEC16A PSMB7 P4HB ATP5F1D USP9X MCCC2 ORC4 PSMC6 KMT2A SCD RPL37 FBL CCDC117 CYB5R3 TRAF7 RAB3B DNAAF2 ESRP1 BAZ1B CBX5 FBN2 MRPL17 UBL5 FKBP8 DPYSL2 PPP2R1A TIMM8B MRPL51 SUMO2 ZNF587 PLTP ARF5 NDUFA6 ZC3H15 SETD5 RPL23A ARHGAP1 SSRP1 ZC3H18 API5 RPL38 RPS3A DNMT3B CAMKV MRPL4 CNOT1 ATOX1 CKAP5 COA3 COPA RPS12 PPA1 IFITM3 SNRPF SCAF4 FKBP4 ADAM10 AARS1 BCAS2 YWHAQ MTA1 VPS35L CCNB1 PDE9A PLD3 CSNK2A2 SAE1 EPHB4 YAP1 COA1 CNOT9 KLHDC3 MRPS21 SKIL LTBP1 RPL23 COPE CHD7 PUM1 TMEM98 MRPS27 POLR1D CALM3 TAF9 RPA3 COX7A2L CALR POU5F1 SLC7A8 ZNF76 DPYSL3 SMIM20 FKBP10 RPL24 AGO1 PWP1 LARP1 MYSM1 ZNF609 SIPA1L1 ESD PPIG SDC4 PLEKHG3 AGFG1 SNRPD1 MRPL33 RTCB BCCIP SUMO1 MGST1 RPL7A GLG1 RPS15 H2AZ1 ID3 TCF12 NAGA PFDN4 TSPAN6 TSR1 MYDGF SP3 TXLNA UBE2E1 PTPA RAB11FIP4 POLR2K SRP14 NDUFB9 RPL9 EP300 SRSF1 ATP5PD ZMYM4 PSMC2 PSMA5 PSMA4 RPA1 FASN MDN1 ST6GAL1 TIMM8A CHAF1A CKB VASH2 PCM1 NPM1 PIP4K2A STAT3 MRPL9 SUGP2 STMN1 RPL26 CTSD GIGYF2 OCLN RAB13 SNRPG RRP1 RPS20 GTF3C2 TIMM22 TMCO1 SF3B5 CIAO2A TRA2A GLRX3 XPO7 TAOK1 TOMM7 COX7C MAP3K9 EIF2S1 NNAT TTLL12 ARHGAP17 FUS SNX9 SNX27 PLOD1 ENY2 PDPN KDM5C HIPK2 UCHL1 NXN GPI AACS ADAR RTL8C RPL35 TMED4 SSR4 C19orf53 WDR6 MSH6 PSMD7 PEG10 ROBO1 ABT1 MCM5 MAD2L1 VCP DDX46 PTS ACIN1 MVD EIF4G1 CORO1B HNRNPA3 FTO CHD8 MT1G RPS19 DECR1 DNM2 RPL11 RPS27 TBC1D16 GRWD1 DCAF7 MRPL39 BRD9 UTP3 RPL36AL SPINT1 ZMYM2 SSBP1 CALM2 KHSRP RCC1 WDR1 JARID2 RBM47 DCUN1D5 ARHGEF11 DST DPP9 ZWINT HLA-C UBE2Z ZNF462 IQGAP1 SMARCA4 UFC1 DAPK1 CISD1 RPS7 RNF10 SEL1L GEMIN2 HAUS1 RPL31 VWA5A GTF2A2 SF1 PSAP EMC3 ASPH ACTN1 BUD31 POLR2F NUP37 PTOV1 BLCAP ZNF664 COLGALT1 ADD2 MYD88 IGF2BP1 UTRN MT1X SEC61G ABLIM1 ILF3 MRPL48 MRPL45 RBIS NFE2L1 SMARCC1 SRSF3 SDHA RANGAP1 SF3A1 GPRC5B SALL4 NOL4L SLC29A1 BOLA3 MDH1 RSL24D1 NDUFS5 NPEPPS MCRS1 ACACA ANXA2 NAA20 CHMP5 MYH10 HDGF MRPS22 POLR2E RALY C2CD5 POGZ KRT19 DAG1 LMNB1 CCNL2 DGCR2 ELAVL1 TXN CMTR1 PSMB4 H1-4 EIF2AK4 RPL27A UBA52 NACA RPLP2 UBAP2 DCBLD2 TMSB10 EIF1 FLNA CSNK1E MRPL54 NSMCE1 AGO2 BRD3 BDH2 BCL2L12 COA6 LAMTOR1 LGMN RPL37A RPL5 MRPS23 GDI2 UQCRC2 RABGGTB RPL41 TNFRSF12A ENOPH1 NSG1 VRTN SEMA6A CFL1 AKIRIN1 TMEM123 SDHB RPL14 CNN2 ANKFY1 FGFR1 EIF2A DBI HMGN3 SF3B6 ATRAID JUP DBN1 RCC2 CALM1 DDX17 MYL12B EEF2 XPOT BTF3 PRDX3 SKP1 AFDN TMEM184C PPRC1 CCDC59 PPIA STK35 AZIN1 POLR2A CRKL AFF4 PBDC1 THYN1 CLNS1A RPL13A KIF22 GATAD2A PGS1 ZNF335 POLR2H RPL12 DYNLL1 ANAPC11 DCAF1 RPS15A RANBP2 GMPS ATP5PO LSM7 RPL10 HMGN2 MCM3 PPIL1 HIF1A CZIB SYNRG RPS23 MRPL50 ADD1 ANKS1A RPL35A BRD2 CPSF7 ATXN2L SRSF7 AP2M1 FKBP3 YWHAG RPS5 YWHAB ZFP36L1 QRICH1 EGFL7 EIF5A DPY30 SGTA PACS2 ERGIC1 PSMG2 KDR MYL12A SFRP2 RAPGEF1 PLIN2 PTTG1 PPP4R3B EIF3H AMOTL1 CLDN6 AFAP1 TBCA EXOSC8 TXNDC12 GMNN BRD4 RBM6 ITM2A TRIM24 CKS2 PCNX4 DPYSL5 PPP4C ARPC3 POLR1A HDLBP VAT1 MCRIP1 SRSF6 MAP1B DNAJA3 PHF12 NDUFB10 C19orf25 HK1 SGPL1 NELFA UBE2G1 USP22 SEM1 MFN2 COX6B1 COX4I1 ME2 EWSR1 LAMTOR2 CCDC124 CIAO1 EEF1B2 EIF3E ZYX EXOSC9 ECE1 CSTPP1 NDUFB11 SPRY4 PSME3 PLXNA1 CACYBP PRRC2A SPATS2L DBNL RPS27A EIF4B ALDH18A1 HYOU1 PDLIM7 MGST3 DSP ACTN4 TAGLN UQCRQ TRIM26 DCAF13 RPS25 ANKRD17 TACC3 UNG RBFOX2 FADS1 SLIRP TP53BP2 HDAC7 COX7B URB1 ATP6V1G1 PRMT1 MARCKSL1 PROM1 SRRT CHD3 CLPTM1 PTBP3 TRIM28 NPC2 SRRM2 CTTNBP2 DAD1 RPL3 TMEM245 DHCR24 RPL34 RRBP1 HSD17B4 ARID3B MTA2 TIMELESS DUSP6 PSMA3 RPP30 PAPOLA VPS25 MCL1 DHX37 PSMD3 NDUFB4 RPL32 FAM162A RAN DNAJA1 NBDY SMARCB1 NOP10 HMGCS1 SLC25A6 C14orf132 ANP32E RPL15 SNX19 PRDX4 SOD1 H1-0 PHGDH NONO UQCRB MRPL13 CANX RPS6 NKIRAS2 PFKFB3 RBM10 COX7A2 RPL4 PBX1 CDR2L PPIF TGIF1 CSTB GTF2I MRPL22 PAK1IP1 AIF1L RPL36 RBPMS2 NDUFB5 TWNK RPL10A ATP5ME WNK1 CTTN SNRPD2 RSL1D1 TRIM71 CECR2 SOX2 NADK SMG5 ACTB APP PDCD5 CRMP1 RPS8 EIF4EBP2 LRPPRC MRPL47 GET3 IGFBP2 MRPL20 ATP2C1 RPS18 ITPR3 TCERG1 PSMD14 CHCHD1 SSBP3 ING4 ADPRS POLDIP3 IGF1R RFWD3 CLASP1 GNL3 RPS4Y1 SLC25A5 CELF1 WDR5 RPS21 RPL7 KDELR1 HSPE1 RPL26L1 LMNB2 SPAG7 SHC1 SLC44A2 GOT2 DNASE2 GSTO1 RTRAF NANOG CUTC RPS24 OCIAD2 CCT2 RPS29 GPX4 STRIP1 NDUFAF4 G3BP2 EIF2S3 CHMP7 STOX2 KIF1B PARP4 SMAD5 DNAJC15 NSD1 DRAXIN PDIA6 TMSB4X SLC66A1 VPS29 ARCN1 RPL19 CHP1 ABL1 AP1B1 RPL22 TP53 MRPL21 IGBP1 PYCR1 IPO5 JKAMP PMF1 NDUFS1 RNF4 ZNF121 PSME2 HCFC1 SF3B2 TMEM258 RPS28 SNRPC FSTL1 HINT1 POLDIP2 B3GNT7 SS18L2 ITM2C RPL27 HELLS CRABP1 SNRPB POMP S100A10 UBAP2L LSM3 NRP2 OST4 OSTC RPL6 SUGP1 FADS2 GCN1 SPRING1 RPL21 MAPK1IP1L PFN1 YAE1 PDCD11 STAU1 CORO1C GINS1 ETV5 CDC50A ATP5F1E MFGE8 COL6A1 CD9 DNMT3A HNRNPA0 AKAP8L ACP1 ATP5PB RBBP4 TPT1 COG4 JADE1 RFXANK NCOA4 GDI1 SEPHS1 ATF7IP MYL6 MLEC RAB1B EYA3 HNRNPH1 NCLN RPS4X HMGB1 CHD4 PFDN2 IFRD2 DLGAP5 SERPINE2 NME4 ATP5MG RHOA COA5 NDUFA12 MRPL52 RAD51C RBM15B TUBB4B FABP5 DHX16 FSCN1 RPS14 SEPTIN9 MCM7 NUCKS1 MAT2A CBX2 CDH1 B2M ETS1 ZNHIT3 GIGYF1 PLXDC2 EIF4G2 APLP2 MKI67 GTF3C6 PHB2 PRDX1 NME1 UQCC2 RPS11
Column: 41467_2024_51821_MOESM5_ESM.xlsx-DEG_Noggin-Unnamed_0

Genes (35): PHF20 MCM5 MCM3 GINS4 SMARCB1 MCM4 MCM7 HMGA1 RPA1 SMARCA4 HCFC1 ACTB DNMT1 MCM2 TWNK ARID1B CTR9 GINS1 NELFA CECR2 HDAC2 SMARCC1 NELFE ARID1A CHD3 CHD8 WDR5 CHD4 RBBP4 SMARCA5 DNMT3B KMT2A MCRS1 CTNNB1 MTA2
Column: 41467_2024_51821_MOESM9_ESM.xlsx-Suppl_Fig_3a-Unnamed_3

Genes (34): DNMT1 WDR5 RPA1 HCFC1 MTA2 MCM5 CHD8 SMARCC1 MCM4 CECR2 TWNK ARID1A RBBP4 DNMT3B NELFA NELFE MCRS1 ARID1B CHD3 MCM2 PHF20 CTNNB1 CTR9 HMGA1 HDAC2 SMARCA5 SMARCB1 GINS1 MCM7 KMT2A GINS4 SMARCA4 MCM3 CHD4
Column: 41467_2024_51821_MOESM9_ESM.xlsx-Suppl_Fig_3a-Unnamed_4

Genes (24): RAD54L2 MCM4 TICRR BRCA1 RPA1 WDR18 BAP1 MCM6 RIF1 MCM5 GINS4 KAT7 CDT1 CDC45 CDC7 MCM10 GINS1 MCM2 POLE MCM7 GINS2 TWNK MCM3 MCM8
Column: 41467_2024_51821_MOESM9_ESM.xlsx-Suppl_Fig_3b-Unnamed_3

Genes (46): PRRC2A RTN4 USP24 SCRIB MED14 SEMA6A TMPO TCF7L1 IRS1 FLG ARHGEF11 PPP1R1B BRCA1 ANAPC4 RPS6 SHROOM3 TP53BP1 RIF1 GJA1 DBN1 DNAJC2 ESYT2 CGNL1 RNPS1 CNOT12 HDIP1 RGPD3 PSMD1 RBM14 REPS1 SF3B1 PCM1 HTT FLCN XRN2 ACTG1 MAP7 SRRM2 LSM14A BLTP3A RCOR2 NOP56 ZIC5 ERC1 PRKCI VASH2
Column: 41467_2024_51821_MOESM9_ESM.xlsx-Suppl_Fig_5b_c-DKK1_DR

Genes (73): USP39 EPB41 PACC1 WDR20 RANBP3 RGPD3 DPYSL5 TFPT RAB11FIP1 SSBP3 NAV1 EP300 THRAP3 SQSTM1 PRPF31 HMGXB4 TPR GORASP2 ERC1 CARMIL1 ATAT1 HTATSF1 PLEKHA7 FCHO2 ZNF423 DCAF1 NACC1 KBTBD11 ADGRL2 GJA1 HMGA2 HNRNPC RABL6 CALD1 RAD54L2 MORC2 SLC39A10 RPRD2 LLGL1 SIN3B TRAPPC12 PCM1 TUBA1B EPHB2 IGSF9B COPB2 NUP205 CAMSAP3 SPTBN1 PGRMC2 SRRM2 SEPTIN9 CTNNA1 WDR62 PRKCD WRAP53 EEPD1 MAP2K2 MAP1B KRTCAP2 CDK13 REPS1 SERBP1 SRSF6 RIF1 AHCYL2 SEMA6A CNOT12 GPM6B PTPN12 BRCA1 ANKRD17 CHAMP1
Column: 41467_2024_51821_MOESM9_ESM.xlsx-Suppl_Fig_5b_c-Noggin_DR

Genes (44): SATB2 IGSF9B FAM124A ERC1 CTNNA1 SRRM2 ANAPC4 RANBP2 STAG2 PSMD1 HDIP1 SEPTIN10 MCM2 RAD54L2 GJA1 CDK13 CTNNA2 TPR RGPD3 EPB41 STT3B ZNF423 FAM117A NUP205 ADNP PARVA EEPD1 BAG3 UTF1 FMNL3 POLA2 SPEN SHROOM3 BRCA1 ZRANB2 ZIC5 CDC42EP4 RIF1 HMGXB4 NAV1 RANBP9 SLC39A10 RB1 PHKA2
Column: 41467_2024_51821_MOESM9_ESM.xlsx-Suppl_Fig_5b_c-FGF2_DR

Genes (129): GJA1 FAM117A DPYSL5 RCOR2 ATAT1 SPEN EEPD1 HNRNPC NACC1 CHAMP1 SERBP1 GORASP2 RAB11FIP1 MCM2 SQSTM1 UTF1 PRRC2A RIF1 SHROOM3 USP39 PRKCD TCF7L1 CARMIL1 RGPD3 MAP2K2 FMNL3 RANBP9 FCHO2 STT3B SLC39A10 KBTBD11 FLG RBM14 PTPN12 THRAP3 BRCA1 CGNL1 RPS6 TPR USP24 CTNNA2 SRSF6 PRPF31 PHKA2 IGSF9B NAV1 CALD1 AHCYL2 ERC1 FAM124A CNOT12 REPS1 PGRMC2 IRS1 HTATSF1 SPTBN1 CTNNA1 RTN4 LSM14A HMGXB4 DBN1 HTT MORC2 MAP1B RABL6 SIN3B WDR62 ADGRL2 PLEKHA7 NUP205 TUBA1B EPB41 KRTCAP2 ESYT2 SF3B1 ZNF423 SRRM2 PSMD1 PARVA ADNP HMGA2 SSBP3 HDIP1 COPB2 TRAPPC12 GPM6B NOP56 POLA2 DCAF1 ACTG1 VASH2 STAG2 RAD54L2 RANBP2 XRN2 CDC42EP4 LLGL1 BLTP3A ANKRD17 WRAP53 WDR20 PPP1R1B MAP7 RNPS1 CDK13 RB1 MED14 RPRD2 SCRIB SEPTIN10 PCM1 PACC1 SEMA6A FLCN RANBP3 ANAPC4 ZRANB2 EPHB2 EP300 DNAJC2 TP53BP1 ZIC5 ARHGEF11 CAMSAP3 PRKCI TMPO SATB2 BAG3 TFPT
Column: 41467_2024_51821_MOESM9_ESM.xlsx-Suppl_Fig_5b_c-SUM_all

Genes (6): RIF1 BRCA1 RGPD3 SRRM2 GJA1 ERC1
Column: 41467_2024_51821_MOESM9_ESM.xlsx-Suppl_Fig_5b_c-Unnamed_16

Genes (52): RANBP2 USP39 RB1 MCM2 CDK13 ADNP VASH2 RANBP9 WDR62 SERBP1 ANAPC4 SRRM2 POLA2 PCM1 ANKRD17 TP53BP1 CNOT12 DCAF1 MED14 ATAT1 EEPD1 MAP7 RABL6 SF3B1 ZNF423 RNPS1 RAD54L2 TPR BAG3 THRAP3 XRN2 EP300 USP24 RBM14 HMGA2 STAG2 MORC2 RPS6 SQSTM1 RCOR2 HTT RIF1 CHAMP1 SPTBN1 SIN3B PRKCD BRCA1 CAMSAP3 SRSF6 TRAPPC12 HNRNPC PRPF31
Column: 41467_2024_51821_MOESM9_ESM.xlsx-Suppl_Fig_5d-Name

Genes (51): ZNF423 RNPS1 WDR62 MCM2 XRN2 RANBP9 RIF1 ANKRD17 STAG2 BRCA1 USP24 HTT CDK13 DCAF1 TPR ADNP RABL6 VASH2 THRAP3 RB1 SERBP1 RAD54L2 HMGA2 RCOR2 SRRM2 CAMSAP3 BAG3 TP53BP1 CHAMP1 HNRNPC ATAT1 PRPF31 MORC2 ANAPC4 USP39 SRSF6 RBM14 EP300 MAP7 TRAPPC12 SF3B1 SPTBN1 SQSTM1 POLA2 RPS6 SIN3B CNOT12 PRKCD MED14 RANBP2 EEPD1
Column: 41467_2024_51821_MOESM9_ESM.xlsx-Suppl_Fig_5d-Gene

Paper: PMC11350214
